Source: Rummagene, which extracts columns of genes from supplementary tables. Genes are given as human symbols even where the study used another organism, and not in the table's order.

Genes (5): GRIK4, GRIK3, GRIK2, GRIK5, GRIK1
Column: 12913_2017_2121_MOESM1_ESM.docx-5-PAA_The_following_questions_are_concerning_your_support_during_your_partner_s_last_pregnancy_Please_answer_the_questions_accordingly

Paper: PMC5341201
